Paper: PMC13571679
Gene lists read by software from the paper's tables and supplementary files (Rummagene). Names were converted to human gene symbols, whatever the organism studied; row order is not kept.

Column: v1.xml-Table_1-Primer_Name
Genes (24): CCL2 CXCL1 C3AR1 TLR2 MMP9 SERPINE1 C3 VWF C9 C5 TLR4 MASP2 F10 F7 CCL5 IL6 CFB F12 LCN2 GAPDH C5AR1 S100A9 MMP8 ICAM1
